Paper: PMC5342743
Gene lists read by software from the paper's tables and supplementary files (Rummagene). Names were converted to human gene symbols, whatever the organism studied; row order is not kept.

Column: oncotarget-07-75319.nxml--Gene
Caption: described [30]. Successful transduction of the F3.CE cells was confirmed by reverse transcription–PCR (Figure **1**)  Sequence of PCR primersSCFc-kitSDF-1CXCR4VEGFVEGFR1VEGFR2GAPDH
Genes (6): GAPDH, VEGFA, CXCR4, KITLG, KDR, FLT1
